Source: Rummagene, which extracts columns of genes from supplementary tables. Genes are given as human symbols even where the study used another organism, and not in the table's order.

Genes (139): FRMD6, ARHGAP40, DLL4, AFAP1L2, PCP4L1, LHX4, PGBD5, PLEKHA6, IRX6, CEACAM19, ZNF114, KLK5, ADAMTS17, TYRO3, KLK13, IL36G, ELOVL6, AMTN, DOC2B, RAPGEF3, SHROOM2, CASKIN2, MMRN2, FHIP1A, ADGRF4, PADI3, ALOX12B, LYPD5, RAET1L, SLC39A2, PLEKHG4B, IL19, GFPT2, S100A7, S100A7A, PPP1R3C, MAP2, KLK14, LCE3A, DDIT4L, LEMD1, TP53AIP1, ARC, KRT14, FAM3B, GRIP2, COXFA4L2, SPRR2G, SPRR2F, KISS1, PPT2, ADRB2, SRRM3, TCN1, KLK6, SH3TC2, PPBP, USP43, KPRP, SERPINB4, KLC3, RP1L1, PPFIA3, KCNJ14, PLA2G4E, GJB2, GPRC5D, SACK1C, PCSK5, IL36B, SORBS1, ZNF425, PGLYRP4, WFDC3, HEXIM1, SLC10A6, KCNIP3, DIO2, XKRX, MUC22, COX6B2, GCOM1, KLK7, RBP1, IL23A, ARL14, TINCR, PIP5KL1, TNNC2, RNF224, AP1M2, MYPN, CNGB1, OTUB2, STRA6, KLK8, DSG3, ATP12A, CLCA2, ADAM32, NEURL1B, CACNA1C, PLEKHG6, GLI2, CEACAM7, RASIP1, EPPK1, TOM1L2, SERPINB11, TGM5, SLC5A1, SNCG, MTNR1A, NEFM, RAPGEF5, ATAD3C, SPINK6, IL17C, TGM1, KAZN, HES2, AHRR, CYP3A5, SPRR2E, CAVIN1, CRISP3, FNDC4, MALL, SFTA2, RNF208, ALOXE3, NRTN, SH3GL3, RHOV, ANTXR1, ALPK3, IL36A, TRIM40, SORCS2
Column: 41590_2019_347_MOESM3_ESM.xlsx-ENSG_IDs-m17_n

Genes (139): DGUOK, TSPO, MLX, BAX, ATP5MF, PRMT2, SEC13, TMEM205, LAMTOR4, TUSC2, CTU1, CDC34, ENSA, ZMAT5, CLTB, PSMB6, NRGN, FIS1, DRAP1, MIEN1, FBXL15, SDHAF2, PFDN5, COX6B1, CIB1, DDAH2, BCAP31, PRKRIP1, NAA38, PFN1, TSSC4, ALYREF, ATP5ME, SLX9, COX6A1, PLP2, CISD3, PMF1, TMEM120A, SERF2, UQCR11, SPAG7, PRELID1, FAM32A, UBXN1, DYNLRB1, COTL1, EIF3I, PET100, TMEM179B, TRIR, CHCHD5, SNX11, PDAP1, VKORC1, ABT1, FAM89B, MMP24OS, TRMT112, METRNL, NCF1, POLR1H, RNF181, TXN2, RPP25L, MLF2, UQCR10, CMTM3, JUND, NAA10, ELOB, DDT, MSRA, WDR83OS, NOSIP, PSMB4, ACTR1A, COX8A, SH3BGRL3, TMEM258, RABAC1, CYBA, ACTG1, SURF1, POLR2J, C19orf38, CTDNEP1, TIPE2, NDUFB10, NSMCE1, LAMTOR2, PPP1R35, COX4I1, NFKBIL1, TSR3, EVA1B, DCTN2, EMP3, TMEM11, GPX4, SLC66A2, HDGF, JTB, CD2BP2, DCTN3, TRAPPC1, TMEM208, C11orf68, NDUFA2, COX5B, GNAS, EIF3K, OSCAR, TSTD1, CORO7, MCRIP1, SNRNP35, UBA52, UBL5, COPE, ATF4, ZNHIT1, MRPL28, SNRPB, SLC67A1, YKT6, STARD10, CCDC159, STYXL1, ATP5MG, CSNK2B, SERTAD3, TIMM17B, PSMD4, RAB4B, HCST, FKBP2, PRDX5, OTUB1
Column: 41590_2019_347_MOESM3_ESM.xlsx-ENSG_IDs-m18_n

Genes (120): CREG1, EDEM1, ATR, JAK2, GAS2L3, MOB1A, CEP162, LARP4B, DISC1, USP42, LONRF1, MAT2B, CD164, SNX3, POT1, N4BP2L1, TENT5A, PPID, LARP7, PLSCR4, BLOC1S6, PLPBP, SGK3, UTRN, RIF1, RBBP6, ARL13B, HPRT1, VCPIP1, SRBD1, TIGAR, ACSL3, CHMP5, SMARCA5, HNRNPLL, STX12, RB1, SEC24D, HINT3, GIMAP4, EFR3A, UBE2J1, KANSL1L, MS4A6A, GNB4, USP25, SNX6, UGCG, CD36, PLGRKT, COPB2, LPCAT2, DEGS1, FMR1, ERP44, STX6, ELF1, GYG1, SLC31A2, NDFIP1, DERL1, GCLM, C1GALT1, LEMD3, TRAF6, SLC71A2, DCP1A, CASP3, P2RY14, PRKAG2, POLD3, ARCN1, MYL12A, TMEM126B, XRN1, AZI2, RHOQ, MAGT1, CARD6, RBM43, POLK, PRDM1, TMEM123, ZCCHC10, C1GALT1C1, FERRY3, RAB10, ZNF684, BACH1, SRP54, PABIR3, PIWIL4, MEF2A, CDC73, TFG, PPP2R2A, SAMD9, RNF138, FAM241A, DEK, GOSR1, XIAP, AP1AR, USPL1, IL6ST, RAB3GAP1, AFF1, UBQLN2, SPPL2A, SWT1, UBR1, GSAP, LYSMD2, WDFY1, CLIC4, MORC3, KLRD1, SOAT1, FEM1C, TNKS2
Column: 41590_2019_347_MOESM3_ESM.xlsx-ENSG_IDs-m19_n; 41590_2019_347_MOESM3_ESM.xlsx-Gene_symbols-m19_n

Genes (113): SFR1, SS18L1, MGA, EML4, ZNF12, TSHZ1, SIAH1, KLF6, TRNT1, AMPD3, MTMR4, DDHD1, CHORDC1, HELQ, NPAT, TRPM7, ZNF140, SCML1, SETDB2, SLC11A2, UBTD2, ZNF441, RETREG1, VPS26C, TGIF1, TMEM38B, SLC25A16, EAF1, RCBTB1, ZNF124, WASHC5, ABCA1, ARL4A, LCORL, LRRC8B, ZBTB25, WSB2, CCSER2, EPG5, RIMOC1, SIRT1, DENND4A, VPS37A, DDX18, MAPK6, RALGAPA1, EIF4A2, ZBTB1, RABEP1, ERO1A, FNDC3A, RSRC2, IPO11, ATP13A3, HMGXB4, PTGER4, RABGAP1, ADAM17, RIMKLB, DARS1, TFRC, UTP18, AGBL3, THUMPD3, ZNF697, EIF5A2, G3BP2, UVRAG, ANKRD10, CANX, PIGA, CAST, ZC3H12C, TSLIG2, DSE, OSBP, GPATCH2L, ZNF207, LATS2, ZNF84, JAKMIP2, FNIP2, PLEKHA2, KLF11, TEX10, LIMS1, PPFIA1, SRRM1, PTGR3, SEC24A, ARMCX3, DNAJC27, ZFX, MAPK1IP1L, POLR1F, TBK1, TAF9, PRDM2, UBASH3B, ZEB2, YIPF6, PLEKHF2, MFSD11, ZNF844, HSDL1, AFF4, ARL8B, NARS1, ZNF654, P4HA1, NT5DC3, USP37, DBF4
Column: 41590_2019_347_MOESM3_ESM.xlsx-ENSG_IDs-m20_n; 41590_2019_347_MOESM3_ESM.xlsx-Gene_symbols-m20_n

Genes (106): LRRC75B, GUCD1, MECP2, GMEB2, POLDIP3, H3C4, TOP3A, ZDHHC5, MTCH1, PPP2R2D, MICAL1, BET1L, MARCHF2, NPHP4, OSGIN1, CCDC57, U2AF1L4, CARD19, EWSR1, ABR, CTC1, YJU2B, SH3GL1, NMRAL1, HMCES, EIF4H, BCKDK, ZMYND15, FAM131A, UBOX5, FUS, MAFK, PCIF1, SAFB2, DAP, SLC39A13, TIMP1, MEF2D, SEMA6B, METTL25B, TXNDC11, ATG9A, NAIF1, EGLN2, NRBP1, SGTA, MPP1, SLC35B2, ZNF263, VPS37C, ARID3A, GIGYF1, AXIN1, ELF4, TNIP2, RILP, C19orf25, GAK, UBR4, PHF1, CDK11A, FLNA, BAG6, TFIP11, KIFC2, ACSS2, FBXO46, PIAS4, TRPC4AP, ANKZF1, ATP6V0C, CFAP20, USF2, GGA1, SLC7A5, DAPK3, FZR1, POLR2A, POM121C, SF3B2, ESRRA, SUPT5H, POR, STARD3, ITGA5, RIPOR1, PPARD, RAB35, ZBTB17, ZNF710, MED15, SRSF4, VDR, SIRT2, GNL1, CHMP1A, TMBIM1, SCAMP4, NXF1, APBA3, NRF1, NCAPH2, DLGAP4, ZDHHC19, KDM5C, PHF13
Column: 41590_2019_347_MOESM3_ESM.xlsx-ENSG_IDs-m21_n

Genes (101): CUL7, ZNF789, USP24, EML6, PCDH9, SUGP2, MYO18A, BLTP2, ZNF142, TDRKH, ZNF419, KRTCAP2, ZNF211, CCSER1, EDC4, HECTD4, ZBED4, ZNF490, CSNK2A3, ZNF585B, LBHD1, MYO19, MTCL1, ZBTB9, SFXN2, UBE3C, TUBGCP4, TMEM25, TRAM2, MAVS, ZNF778, ATAT1, TUT4, ZKSCAN2, ZNF236, WDR27, ZNF345, PRDM15, TOP3B, ZNF26, GPATCH8, ZNF439, DCAF1, ZNF623, PPOX, QRICH1, TTC13, ZCCHC4, ZNF544, BRI3BP, ZNF577, CCDC142, ANKS6, CAPRIN2, KLHL3, NGRN, ZNF860, MTOR, ACTR8, ZNF251, BPHL, CEP104, TRMT2B, AHDC1, RPRD2, PCNX2, TBC1D16, TGFB3, MKS1, ZNF154, INTS6L, PGBD1, ABHD6, P2RY10, GTF3C2, ZNF514, TENM4, SOCS7, KPNA6, ARHGEF9, PAIP2B, RIMS3, WBP1, TNRC6A, P4HTM, PLCXD2, OLFML2A, CRTC3, DDX42, UBE2G2, NRBP2, PMM2, ZNF875, PCDHGC3, UBAP1L, EP400, KNOP1, L3MBTL1, C5orf63, ZNF571, YLPM1
Column: 41590_2019_347_MOESM3_ESM.xlsx-ENSG_IDs-m22_n

Genes (64): TBL2, CPVL, SNAI1, TIFAB, IGFBP7, COLGALT1, RANGAP1, PSMC4, GAS6, CEBPA, TRPV2, TSPAN4, SDF2L1, MANF, TTC38, VASH1, LGALS1, SNCA, MYDGF, C1orf54, SERPINB6, RTL8C, GPR35, RUFY4, SIGLEC11, CLEC10A, GZMB, ALDH2, HBEGF, CTSZ, SDS, ATP1A1, CLEC11A, SLC27A1, P2RY6, TMED9, TMSB10, TGFBI, NDUFA9, ASGR1, ZNF385A, TUBA1B, HSPA8, CD4, PDGFB, LRMDA, CRELD2, F13A1, HYOU1, PROCR, PLOD3, PPIB, MRPL17, STAB1, SDSL, CST3, SOCS1, ITGA9, LCMT1, GAS2L1, EPOP, CD33, DLG4, JOSD2
Column: 41590_2019_347_MOESM3_ESM.xlsx-ENSG_IDs-m23_n

Genes (56): ADAM15, NRARP, AKAP1, MAP3K6, CXXC5, GNL3, THEM6, TNFRSF18, CAPN1, PSKH1, LRRC20, PIP5K1C, NOL6, HACL2, LIPE, URGCP, LMTK3, SACK1G, PEDS1, RPP25, EIF6, SDHA, PWWP2B, DVL1, PMEPA1, GALE, RASSF7, GOT2, UCK1, PTGES2, IFFO2, GCHFR, RCC1, TRMT44, TRIP10, SH3GLB2, PAK4, CACFD1, GTF3C1, RBM15B, SCRIB, LZTS2, ZNF703, TPRN, BCL9L, PUSL1, GOT1, PPDPF, GPSM1, TM7SF2, CSTF2, TRIM11, CPTP, LUZP1, GTF3C5, POLR2H
Column: 41590_2019_347_MOESM3_ESM.xlsx-ENSG_IDs-m24_n; 41590_2019_347_MOESM3_ESM.xlsx-Gene_symbols-m24_n

Genes (53): GTF2A2, NDUFC1, PPA2, VMA12, IFT25, SEC61G, COX20, SSR3, KGD4, SAR1B, FRG1, CYCS, TIMM17A, RPL39, EMC7, MED6, SMIM26, PSMA3, COX7A2, CLN5, UCHL3, PYURF, CFAP36, LRR1, CKS2, CCDC90B, TMEM60, PRDX6, MRPS18C, COX7A2L, PTGES3, ADPRM, LSM8, CCDC43, RPF1, RPL22L1, TXN, PSMA2, ENY2, AAGAB, COMMD6, ABRACL, MCTS1, SNRPB2, NDUFAF1, TRMT5, NDUFB5, LYRM2, ATP5MK, WASHC3, COA6, PNRC2, TMEM230
Column: 41590_2019_347_MOESM3_ESM.xlsx-ENSG_IDs-m25_n; 41590_2019_347_MOESM3_ESM.xlsx-Gene_symbols-m25_n

Genes (46): ZNF91, TRIB2, SLC25A4, DAAM1, TBC1D12, PARM1, TMTC4, CPLANE1, CDK8, SLC7A1, ARL1, USP46, SLC37A4, PLEKHG7, TEF, TTC19, SFT2D3, AUTS2, MBIP, TMEM117, LPIN1, PLAG1, OVGP1, CLIC5, MTA3, KLHDC10, SH3YL1, E2F8, PLA2G12A, TMEM44, HACD3, TSPAN13, BICDL1, GGCT, ABI2, SDR42E1, ERMP1, MCUR1, VANGL1, STK39, SLC12A2, EPHA4, PARS2, GOLGA8A, GNPNAT1, AMMECR1
Column: 41590_2019_347_MOESM3_ESM.xlsx-ENSG_IDs-m26_n; 41590_2019_347_MOESM3_ESM.xlsx-Gene_symbols-m26_n

Genes (46): PXDC1, SMIM22, GMPPB, SMAD3, KIF1C, STING1, NAV1, RRAD, SLC6A8, CLU, PLXNA1, FZD5, SH3PXD2B, EFNB1, CDC42EP4, RRBP1, KLF4, SLC39A7, SPON2, TUBB4B, ANKRD9, PLEKHN1, VAT1, LMNA, SLC25A25, RGS12, TRPV4, TMEM86A, CDKN1C, SPR, CASZ1, FZD1, STX18, HSPB1, SMOX, DHRS3, DPYSL3, ANGPTL4, MICALL2, SHB, VMO1, BCL2L1, TMEM63B, TUBB6, NOL3, AGRN
Column: 41590_2019_347_MOESM3_ESM.xlsx-ENSG_IDs-m27_n; 41590_2019_347_MOESM3_ESM.xlsx-Gene_symbols-m27_n

Genes (41): NDUFA1, MAGOH, MRPL33, C2orf76, MYL12B, RBM8A, HSPA1L, ATP5F1E, PSMB1, COX7B, MED30, EIF1B, TMSB4X, BRK1, PCTP, TERF2IP, RAE1, LSM3, MAX, PHF5A, SEC11A, LAMTOR5, ISCU, MRFAP1, S100A6, ATP5MJ, TPM3, BTG1, UBE2A, DAD1, MYL6, HSBP1, TMA7, SDHB, TSLIG1, SVBP, ALOX5AP, DNAJB11, SELENOK, FKBP1A, PRPF38A
Column: 41590_2019_347_MOESM3_ESM.xlsx-ENSG_IDs-m28_n; 41590_2019_347_MOESM3_ESM.xlsx-Gene_symbols-m28_n

Genes (41): POP4, MRPL47, ATP5PF, ZCRB1, RPL36AL, RNF7, EIF2S2, COPS9, SSBP1, NDUFB4, ATP5PB, CZIB, CMC2, PSMD7, RBX1, STX8, CWC15, DBI, LSM6, SNRPD3, CHCHD1, LSM1, TBCA, SUCLG1, UQCRQ, SLIRP, POLR3GL, CHCHD2, COX14, VAMP8, ATP5PD, TRAPPC4, UQCRFS1, UQCRB, SEC61B, SNRPG, TIMM8B, GTF3C6, COX17, PFDN2, TXNL4A
Column: 41590_2019_347_MOESM3_ESM.xlsx-ENSG_IDs-m29_n; 41590_2019_347_MOESM3_ESM.xlsx-Gene_symbols-m29_n

Genes (40): TXNRD1, RREB1, CYB5R1, ARFGEF2, SPDL1, CCNG2, SERTAD2, SLC49A4, TSC22D2, PAPSS2, TMEM106B, KCTD9, FAM107B, PDLIM5, ZBTB2, PMAIP1, FNBP4, PIK3IP1, SLC19A2, CAB39L, GLTP, RNF103, PDPK1, HMGCS1, ADAM9, BZW1, EIF2AK3, FBXO34, ZFAND5, TANC2, JMY, CNST, DUSP10, MOSPD1, CRY1, RIOK3, NR1D2, CIPC, CSNK1A1, TUFT1
Column: 41590_2019_347_MOESM3_ESM.xlsx-ENSG_IDs-m30_n; 41590_2019_347_MOESM3_ESM.xlsx-Gene_symbols-m30_n

Genes (36): CD6, IFNG, EOMES, GZMK, ITK, CD8A, XCL1, PRKCQ, PYHIN1, CD28, CD3E, ICOS, LEF1, THEMIS, APBA2, CD247, BCL11B, SH2D1A, CD2, LCK, UBASH3A, TIGIT, CD40LG, CD3G, ZNF683, CAMK4, CD3D, CD8B, KLRB1, TRAT1, XCL2, SIRPG, CTLA4, GZMH, NELL2, ZAP70
Column: 41590_2019_347_MOESM3_ESM.xlsx-ENSG_IDs-m31_n; 41590_2019_347_MOESM3_ESM.xlsx-Gene_symbols-m31_n

Genes (745): SHOC2, PHF20L1, UBE2J1, KPNA1, CDKN2B, AKAP13, NT5C2, MED12, ERI1, BRAP, ERLIN1, TNFRSF10B, RPGR, KATNBL1, CMTM1, TM9SF2, KLHL18, ATP11A, DDX59, ACSL4, DOCK2, FBN2, DUSP6, CYB5R4, NSUN3, PPP3CA, ADAM9, NCOA1, YPEL5, FAM91A1, GNAQ, QTMAN, LYST, CKLF-CMTM1, RNF13, KAT6A, PJA2, FGL2, GOLGA2, B3GNT5, CTBS, MAN2A2, MSN, LONRF3, PPP1R21, IDI1, SUPT20H, MAML1, PLXDC2, RMI1, SPART, CD58, MMADHC, SELENOT, CCR2, USP3, RHOU, FEM1C, SETD7, IRAK4, APH1B, AKAP10, RAP2C, GPR160, CYTIP, FBXL5, FCHO2, GDAP2, ARRDC4, BOD1L1, KDM6A, RAB5A, TFEC, RAD23B, ARPC5, SF3B1, TMEM144, USP10, XRN2, ASAH1, ZSWIM6, CARD8, NBR1, CTNNB1, FGD4, RHOT1, CTSS, VTI1A, ADAM10, EPG5, CREBBP, PTPN12, PDE4B, PRKAR1A, PICALM, BAZ2A, SMPDL3A, CMIP, EVI5, IRAK2, RESF1, IL1RAP, HADHB, ZNF486, SH2B3, RAB10, CREBRF, OSGIN2, FAM120AOS, FBXO38, SUDS3, DGKG, SEC22B, MILR1, HNRNPH3, BCL2L11, TSPAN2, ASAP1, NFE2L2, SBF2, CLEC12B, TMTC2, CUL3, HGF, SERINC1, BRWD3, HERPUD2, FOXO3, CYBB, BLTP3B, RNF217, NSMAF, TBC1D2B, NHS, RASSF3, AFF1, PTP4A1, ATXN7, ARFGAP3, LAMTOR3, SAMD8, TCF7L2, SPOPL, AGTPBP1, DPYD, ELMO2, RCBTB2, GOLM2, SLC31A1, IL18R1, JKAMP, BACH1, HNMT, LRRK2, PIGB, SP3, RAB27A, NUP58, STARD3NL, RSPH3, SIK3, SLFN12, CLK1, RFFL, DHTKD1, EIF4G3, BMP2K, ACVR1B, TFG, RBMS1, ANKS1A, RIPOR2, DPH3, NAIP, CAPZA1, PLEKHB2, ATF6, RNF111, SLC22A15, MTF1, STS, CLIP1, MAPK1, MAP3K5, DOCK5, MCMBP, FAM120A, MCU, ACP3, RNF145, SPAG9, LONRF1, FAM8A1, MEGF9, KIF1B, TGOLN2, BTBD10, PLA2G4A, PFKFB2, MARCKS, GPR65, LBR, OXSR1, SMCHD1, MARCHF5, LYZ, PXK, CD36, SLITRK4, SNX1, MPEG1, RYBP, DMXL2, MARCHF7, APLP2, TAX1BP1, FGD2, CHMP3, PLD1, LRRK1, TMEM170B, PIAS1, C9orf72, RNF141, GPBP1L1, SOAT1, SCLT1, MIER1, PPP1R12A, UPF2, PRDM1, TGFBR2, LPCAT2, KLHL5, SNAP23, TMLHE, EXOC6, SSH2, TMEM167B, AMD1, SGMS2, WTAP, LIPN, KCNJ2, WIPF2, FBXO33, HERC3, RAB2A, TM6SF1, CPEB4, TANK, ACER3, KCTD12, ST6GALNAC3, SULT1B1, RASSF5, CMTM6, LGALS8, RBM39, NIN, IRS2, ZNF592, CAPZA2, AMPD3, UBE2B, IQGAP1, NUFIP2, UBE2W, BMAL1, NUP98, HIPK1, MTPN, SP1, SLC40A1, ASAP2, USP32, NBN, WDFY2, SLU7, GSK3B, SNX6, CNEP1R1, VPS26C, MBP, PTPRE, BKGD, ARFIP1, VCPIP1, CD93, TOP1, SNX10, CBL, XRCC4, IKBIP, RLIM, SENP2, MAB21L3, IDS, PELI1, BRCA1, AKIRIN1, DOCK8, ITPRIPL2, MCTP1, ARID4A, ATP2B4, TNS3, JAG1, CD302, SPPL2A, IGF2R, TAGAP, MAP2K4, TBC1D8, TUT7, SLFN11, KIDINS220, RCOR1, PARP8, SNX13, KIAA0825, TPP1, DCP2, CREB5, KLHL8, RAB1A, FAM151B, OGA, HIP1, ST8SIA4, ATF7, UBR2, TOR1AIP2, CSF2RB, CPD, TLR6, PTEN, CTSC, GPR141, C4orf33, CYP1B1, UBA3, CASS4, IPMK, CXorf38, SKAP2, ZNF143, TXNRD1, PPP1R3D, SLC16A6, TACC1, VCPKMT, YIPF4, LARP4B, ABITRAM, EXOC1, SDCBP, RNF169, RAB21, CYRIB, EIF4E3, MOSPD2, GLYR1, MAP3K20, STX12, LEPROT, BAZ2B, CCNY, ANKRD13A, HBP1, CPNE8, LAMP2, ACSL3, P2RX7, TOPORS, GALNT3, NEK6, TET2, SAP30L, SOS2, PDZD8, SCN9A, BROX, ZNF230, PGM2, MON1B, TLR1, ATXN1, C6orf89, CD46, NPTN, XRN1, TET3, SMG7, ELF2, FHIP2A, TNPO3, IRAK3, HSD17B11, SNX18, ZEB2, FRY, GPR155, PPFIA1, LATS2, SPTLC1, CLTC, ACTR3, CCSAP, PLAGL1, PRUNE2, GASK1B, POC1B, ME2, ERICH1, ZBTB18, ZNF281, SESTD1, FAR1, BICD2, CD44, SLC35A5, CYFIP1, HORMAD1, NFKBIZ, CASP8, PELI2, TDRD9, VPS8, KLF6, HMGCR, ZNF333, CELF2, RP2, RAPGEF2, DOCK4, MKLN1, PIGX, MAP4K4, WDR26, SORL1, CERT1, RAP1A, TLR4, BNIP2, FLI1, LMBRD1, TLE4, TLR8, LRRFIP1, E2F3, PPTC7, RC3H1, DHX8, ATP6V1C1, YTHDF3, BIRC2, SLC24A4, CHSY1, MFSD1, GOLGA7, KIF5B, KRCC1, KPNA4, FMNL2, HNRNPH2, TMCC1, PAPSS1, NABP1, PPM1A, TRIQK, IDH1, VAV3, KBTBD7, COQ10B, ZNF350, CCNL1, RAB11FIP1, ZC3H11A, POLD3, ERGIC2, WASHC2C, LPGAT1, SLK, MPZL2, NBPF10, CHUK, PRDM5, AREL1, ACTR2, UBQLN2, TAB2, YIPF6, DUSP18, HIPK3, OSBPL1A, GLIPR1, CRK, DAPK1, RIT1, TUBGCP3, NMNAT1, KLHL12, IVNS1ABP, SLC8A1, ZFAND5, FAM241A, OGFRL1, GABRR2, AZI2, FRMD4B, TMEM154, HACD4, MYLIP, NOTCH2, GNAI3, ADAM17, CPEB2, PTGS2, KDM3B, BCLAF3, ITM2B, TMOD2, AGFG1, RGS18, STX7, NPEPPS, CCDC126, DNAJC3, VCAN, KBTBD2, CPEB3, UBE2A, PPP2R5A, PCNX1, IGF1R, MOB1A, ABCA1, MDM2, NHSL2, UBE2D3, SPRY3, EGLN1, USP25, ERO1A, MTHFD2, RBPJ, AP1G1, ABHD3, GALC, TMEM167A, PSME3, ZBTB34, MEF2A, STK38L, NUP50, SNX3, CCPG1, CHMP2B, CDK19, STOM, MAML3, TIPARP, ITSN2, SLC6A6, WSB1, TGFBR1, MAN1A1, ZNF429, KDM2A, ST3GAL6, DPY19L3, SERINC3, OSBPL11, ZDHHC5, NFIC, ACAP2, LCP2, CNBP, QKI, PPP3R1, WDFY3, SLC36A1, KDM7A, PRDX3, WAC, ITPRID2, PTBP3, TRIP12, CSGALNACT2, ZNF106, EVI2A, SEL1L, ATP11B, HINT3, HNRNPK, BECN1, AHCTF1, LMTK2, DYNC1LI1, TBK1, SPATA13, TP53INP1, WIPF1, LPP, PKN2, CORO1C, DSE, CR1, CLK4, ANTXR2, MTMR4, EXOC8, JMJD1C, KIAA0232, CAST, FYB1, ARK2N, ZNF267, EVI2B, TOR1AIP1, USP9X, APAF1, ZNF697, CDKL5, NAB1, CTDSP2, DNAAF9, STK3, GNS, DDIAS, RRM2B, PPM1D, STAM2, BCL10, IQGAP2, ASB8, HYCC2, RAB8B, AGO4, P4HA1, HK2, PRKCB, DCTN4, HDAC4, BBIP1, SEC24D, CRNKL1, GNA13, CLEC7A, ARRDC3, RTN4, ZNF674, BAZ1A, PLXNC1, ABI1, SLCO4C1, SVIL, ELOVL5, FNDC3B, KDM1B, CLMN, DICER1, ATP6V1A, BNIP3L, NCOA2, HIF1A, MGAM2, CALML4, RNF146, FNIP1, MTMR10, STK35, RICTOR, TEP1, SPG11, MBD4, PTPRC, PPP2R2A, SLC12A6, NFKB1, STARD8, USP15, PRRG4, KLF7, DLC1, HECW2, GPR107, STXBP3, GAB1, DIP2B, PPP1R15B, ZFP36L1, ASPH, ZNF354A, MAP3K2, DEGS1, RAB33B, APC, TJP2, HAPSTR1, COPB2, ATP9A, UBE2D1, UBXN2B, MYO10, JAK2, TMEM185B, GNB4, NEDD9, SLC71A1, IFNGR1, DNAJC13, RAB14, RNASEL, CAB39, FAR2, CACUL1, SAMSN1, CDC50A, SSH1, DDX3X, EP300, ATP8B4, S1PR3, RHOQ, IFNAR1, PAK2, TMEM33, NCOA4, SLC71A2, TMX4, RAB18, LPIN2, TMEM165, ZFYVE16, CEMIP2, MARF1, MBOAT1, SHTN1, ZMIZ1, AFTPH, CREG1, ABHD2, MED12L
Column: 41590_2019_347_MOESM3_ESM.xlsx-ENSG_IDs-neut1_b

Genes (540): HAUS4, SBNO2, NFYC, RNF10, TFEB, ARHGEF40, LOXL3, PCBP1, CAP1, ATP6V0B, STXBP2, PTPN6, TBC1D1, PLEKHM1, PSTPIP1, LY6G6C, ARPC1A, RARA, GMPR2, GABARAP, LTB4R, TSEN34, SLC12A9, DOK4, BID, SRF, PLPPR2, BORCS8, NFIL3, NLRP12, GMFG, PTK2B, CLTCL1, TCIRG1, SUOX, MLLT1, LILRA2, ZDHHC7, SLC22A1, SNX11, MMP25, GPR108, CERS2, TP53I3, OPLAH, EDEM2, FTH1, NCF2, DDIT3, HCLS1, MAX, LST1, EPHB4, IMPDH1, PRR13, EMILIN2, PTAFR, DHRS12, UIMC1, SEMA4A, RGS19, SIRPA, TMEM127, PINK1, PITPNA, MLX, HLA-E, CSNK1D, C16orf54, CKAP4, XPO6, NOP10, NFKBIA, SLC19A1, EXT1, EHBP1L1, CXCR1, FLII, FBRS, TK2, RGL4, RTN3, KIAA0319L, SH2D3C, NOL3, NHLH1, MGRN1, LRPAP1, ASGR2, SLC43A2, CDC42EP2, MAPKAPK3, FUT7, WBP2, PPP1R10, RXRA, CD63, MAEA, CMTM2, ARSA, NLRP3, APMAP, HGS, PSME3IP1, ATP6V0D1, HLA-B, UBAP1, HCAR2, PCTP, RILPL2, FKBP1C, MVP, LPCAT3, NCSTN, PPP1R11, CYTH4, TNFSF13, LSP1, CLIC1, AKIRIN2, APBB1IP, PLP2, STK10, FES, RASSF4, GAA, G6PD, OSM, IER3, S100A6, TOM1, NCF4, MMP9, RALB, IFITM2, RAB5C, HSPA1A, HSPA6, SLC15A3, TREM1, H3-5, TRIM8, CEBPB, OSER1, CDKN2D, NSFL1C, DNAJC5, MPZ, TP53I11, CAMKK2, FAM114A1, ADM, SH3BP5L, MAPRE3, PILRA, COLGALT1, PGD, NEU1, BST1, CTSA, NADK, XKR8, TKT, CD82, LAMP1, LRRC25, TSC22D3, MBOAT7, DNASE1L1, MKNK2, SLC11A1, CCDC149, MTX1, VPS37C, SLC51A, PADI4, NFAM1, ECE1, IL4R, GPR84, C19orf38, ST3GAL4, FHOD1, UBA1, LAT2, NFE2, RRP12, WWP2, TRPC4AP, PXN, USF1, SCN1B, TPM4, SLC39A1, MAPK3, LRFN1, RNASET2, PARVG, ESRRA, CUX1, CADM4, SPI1, MSRB2, GRIPAP1, SLCO3A1, VAV1, H2BC5, ARF1, LITAF, FRAT2, TMEM88, CD300LF, FMNL1, SLA, ICAM1, FLOT1, G0S2, ATOSB, DEDD, SRSF4, FGR, PRKACA, ZMYND15, CLEC4D, AGTRAP, ZBTB7B, IL1R2, SERTAD3, B3GNT8, SEMA6B, ORM1, BCL3, ARRB2, PFKFB4, PLB1, ADGRE5, SELPLG, UBTD1, CLEC4E, IP6K1, JMJD6, S100A9, ATG7, CTNNA1, GLIPR2, GRN, PGLYRP1, RGS14, ARHGAP9, IFNGR2, CLK3, TRIP6, SMARCD3, UNC119, CDC42EP4, SLC31A2, TUBA1A, KIF1C, PACSIN2, NRDC, SHKBP1, WDTC1, GBGT1, SOWAHD, PRKD2, TMEM120A, PLIN3, TNFRSF1A, PHC2, FAM131A, RGS2, S100A11, EFHD2, FRAT1, BCL2A1, TALDO1, NIT1, LRP10, H2BC12, ADAMTSL4, RCN3, GRB2, ANPEP, CDA, CARS2, TBC1D2, RNF19B, CCDC71L, ZDHHC3, DBNL, BTNL8, CXCL16, RAC1, ICAM3, ADGRG3, DDAH2, PLBD1, YPEL3, STAT5A, PDK3, HSPBAP1, PLIN4, ACSS2, PPP1R15A, FFAR2, GPSM3, IST1, PDLIM7, RPS6KA1, TMUB2, GDE1, NECTIN1, CARS1, SERPINA1, CD177, ZYX, GLB1, FLVCR2, PPIF, GALNT14, RUSC2, FAM20A, HCAR3, RAB24, JAML, UBE2R2, F11R, YIPF3, TRIM27, MSRB1, TNFRSF1B, PPM1M, RAB3D, TBKBP1, RHOG, CFP, NINJ1, COP1, PAK1, OPRL1, GNAI2, OS9, CUEDC1, IL10RB, BASP1, CD300A, JUNB, FLOT2, TMEM234, MYO1F, SOCS3, PRKCD, HLA-C, GNB1, DHRS13, CEBPD, APOBR, VASP, GDPD3, AOAH, GSN, HCK, R3HDM4, FKBP15, PLIN5, JDP2, FURIN, NCF1, GBA1, TUFT1, STX10, GHRL, SPATC1, ACAA1, JPT1, ADAM8, B9D2, ARSD, ALOX5, LTBR, ARG1, CBFA2T3, TBXAS1, TMBIM1, RFX2, TPD52L2, PPP1R18, FFAR3, WBP1L, MAP2K3, RGS3, SH2B2, SIGLEC7, C3orf62, SYN2, MOB3A, MARK3, DNTTIP1, TOR4A, SLC16A3, SYTL3, NLRC4, DOK3, ABTB1, C1R, ZFP36, QSOX1, ALAS1, VSIR, BRI3, CD14, LPAR2, PRMT2IP, TAGLN2, DEDD2, MAP3K11, HK3, ATXN7L3, MXD3, LILRB2, QTGAL, SLPI, FPR1, UPP1, SEMA4B, RTN2, CTSZ, MPP1, RELT, POR, OAZ2, CHPF2, ZNF487, SFXN5, REM2, STAB1, LILRA6, ITGAM, IFI30, TACC3, MICU1, H2BC21, TMEM91, ITPK1, NUP214, GLT1D1, CANT1, ALPL, ZNF438, ZDHHC19, NME8, MACROH2A1, ARL8A, ATP6V0A1, NUDT16, UNC13D, PRAM1, ARID5A, RAB35, PIM3, ZNF319, DGAT2, TNIP1, ATP2C2, PPCDC, ANKRD13D, PLXNB2, HLX, GRAMD1A, GRK2, IMPA2, KRT23, WAS, GADD45A, ZFYVE1, FCGRT, DUSP22, RBM23, ARHGAP30, HPN, LRG1, VPS9D1, CD33, CEACAM3, SLC49A3, PHAF1, SLC25A37, PYCARD, CA4, ITGA5, TAPBP, PEAK3, HS1BP3, DENND10, PLEKHO2, CYSTM1, ZNF552, ROPN1L, NARF, CYBC1, THEMIS2, NKIRAS2, MED25, IQCE, ARAP1, GNB2, ASPRV1, RILPL1, FGD3, NFKB2, LILRB5, PTTG1IP, ZNF467, IER2, RNF135, CLEC4A, MROH6, PLAUR, GDI1, LILRA5, TYROBP, DYSF, ITGB2, THOC5, ST3GAL2, USB1, LIMK2, GRINA, MKRN1, CHMP2A, PYGL, DUSP1, DGCR2, NQO2, TFE3, MKNK1, OSCAR, MYADM, ABHD4, CKLF
Column: 41590_2019_347_MOESM3_ESM.xlsx-ENSG_IDs-neut2_b; 41590_2019_347_MOESM3_ESM.xlsx-Gene_symbols-neut2_b

Genes (448): ATP7B, MICAL2, CRISPLD2, LSMEM1, TLR5, CPQ, BCORL1, PRDM8, IQSEC1, RSRP1, GMIP, SAMD4B, IL6R, PIK3CD, MAPK14, RALGAPA2, MARK2, TNFAIP2, ARHGAP27, IL18RAP, PADI2, IL13RA1, USP4, ZNF586, C1RL, ARF3, NACC2, SNN, ITGAX, PHLPP1, TIMP2, RIPK3, ST6GALNAC2, TYK2, TBL1X, TRPM6, PROK2, ACSS3, IL17RA, SIRPD, MANBA, GCA, RAB5B, CARD6, N4BP1, LRRN1, DEF8, SLC9A8, IRAG1, MYO9B, CEP19, AP5B1, CCDC17, TG, MYBPC3, FPR2, PNPLA1, RAPGEFL1, STAT6, ABR, ZNF652, SLC22A4, OSBPL2, H3-3A, GAB2, ABCC2, MICAL1, F2RL1, BIN2, RBM5, IL1B, CHST15, DHX34, LYVE1, NLGN3, KIF13A, PYGM, KDM6B, ARHGAP26, ZXDC, GALNS, MNDA, MME, CD55, PHKA2, CTBP2, ELL, MAST3, MARS1, DNM2, STAT5B, BTN2A1, GARIN1A, FOXO4, KCNE3, DENND3, TLR2, FOS, KCTD21, NLRP6, GK3, PPP1R3B, TLE3, H3C4, SEC14L1, PBX2, ACSL1, CWC25, TESK2, CDC42SE1, MGAM, GPR27, INSC, ACTN4, PPM1F, MATCAP1, KIAA0040, BTG2, OTX1, LGALSL, LRRFIP2, C5AR2, ARHGEF11, LOC400499, TMEM164, USP19, FAM219A, ZNF687, KLHL2, BMX, FCGR3B, PREX1, EPHB1, ZNF384, ARID3A, KCND1, FBXL13, MAPK13, DNAJB6, GIT2, ORAI2, ATP6V1B2, ALPK1, TECPR2, CXCR2, MINDY1, FCGR2A, TSHZ3, NBEAL2, TNRC18, ETS2, GPCPD1, KIAA0319, CASP5, TMEM252, ANXA3, SUSD6, PANX2, CFLAR, PCGF3, IFRD1, KIF3C, TDP2, ADCY4, FAM174A, NOD2, FHIP1B, RRAGD, RUNDC1, ERGIC1, SMAP2, TMEM121B, LILRA1, TBC1D14, UPF1, CSF2RA, CLEC1A, IRAG2, CACNA1E, PTPRJ, RALBP1, SLC44A2, TNFRSF10C, AOC3, EPS15L1, ALPK3, PLCB2, MAU2, CDS2, CCNDBP1, C2orf68, STX3, ACTN1, SLC49A4, PCYT1A, CSAD, SLC2A3, TGFA, TMEM71, MNT, NAMPT, LRRC4, FCAR, RBM47, PFKFB3, ENTPD1, C5AR1, ARHGAP19, RNF144B, LMTK1, PHF21A, HAL, MTMR3, NUMB, TOX4, TMCC3, TREML2, SYK, NDE1, INKA2, ARHGEF2, BRD8, PIP4P2, ZBTB47, CEP295NL, SIRPB1, NOTCH1, GPAT3, ZDHHC18, ADGRE2, KDM5C, ZNF710, MYD88, NRBF2, PHF12, ABHD16A, MBOAT2, RNF24, C4BPA, EXTL3, QPCT, PSEN1, RAF1, STX16, MCTP2, DVL3, CYRIA, NATD1, PECAM1, NDEL1, VDR, KCNJ15, GLUL, NRN1, BEST1, JAK3, VNN1, NR6A1, IKBKG, NIBAN1, ERF, EFCAB12, WLS, MCL1, B4GALT5, SRPK1, LRCH4, IFNAR2, TNFRSF9, CEACAM4, KIAA0513, RNF31, ZSWIM8, CAMK2G, ARL11, SH3GLB1, THBD, PIK3R5, BTN3A1, COL7A1, INPPL1, ALDH1A2, INPP5D, RGL2, H2BC4, SLC26A8, NPL, INHBB, F5, ULK1, NTNG2, CLEC12A, MANSC1, IL1R1, REPS2, ZFAND3, AVIL, GNG10, TRIM9, MBD6, NSUN7, CHST11, GK, DRAM1, PPP4R1, SNX27, GBA2, LOXHD1, TBC1D30, CD300LD, CFAP58, DGLUCY, STEAP4, IRF9, ADPGK, AOC2, LIN7A, ZNF746, RERE, HRH2, PHTF1, CFAP92, SLC45A4, STAT3, MAFG, ZNF185, CPSF7, ARID3B, CYP4F3, TMEM43, CAMTA2, RASGRP4, WWC3, TTLL4, RNF149, CALCOCO1, ADGRE3, KLHL21, H2BC18, CCNJL, SLC9D1, SIPA1L2, MXD1, APOBEC3A, CXCL1, NDST1, PLCG2, TNFSF14, PNRC1, VNN2, P2RX1, ARHGAP25, WASF2, MAK, SLC16A5, CSF3R, MPPE1, CHFR, BICDL2, INTS3, OMG, IRF2BPL, RAP1GAP2, AGO2, DENND4B, GABARAPL1, ZNF516, SLC37A3, SH3BP2, GRB10, MSL1, KATNIP, TLR9, MTARC1, ELF4, ZC3H12A, HSDL2, TRIB1, CPPED1, KDM4B, ARAP3, CCDC30, DSC2, CDC42EP3, MPZL1, KHNYN, SRGN, TOP3A, ZNF646, RASSF2, NUAK2, AQP9, MPZL3, FBXO9, FKBP9, CEP63, LILRB3, HEBP2, P2RY13, TRIM25, VMP1, ITPRIP, SIPA1L1, BTBD19, MAP3K8, SEMA3B, SLC25A44, BCL6, H2AC6, MAP3K3, MEFV, FHDC1, SEMA4D, GAS7, H2AC7, UBN1, LCP1, ABHD5, NT5DC4, ATG16L2, FAM53C, FOSL2, PISD, C10orf105, KCNE1, CASC3, GAB3, LASP1, MSL3, ACOX1, HHEX, IGSF6, PGS1, RAB31, SIRPB2, SIGLEC9, DENND5A, TMEM260, TIAM2, CHMP1B, STK40, DCAF4L1, LYN, HPSE, TLN1, MIDN, TMEM45B, SLC15A4
Column: 41590_2019_347_MOESM3_ESM.xlsx-ENSG_IDs-neut3_b

Genes (89): EXOC3L1, NAGK, CCRL2, UNC93B1, PSMB9, DENND1A, RUFY4, HSH2D, RBCK1, WSB2, HTATIP2, LACTB, IRF5, FCGR3A, LMNB1, ETV6, BATF2, CALCOCO2, IRF1, RIPK1, TRIM21, FBXO6, CASP4, SCARF1, TMEM150B, CLEC2B, DHRS9, ACOT9, ERP44, GTPBP1, BTK, ADAP2, TMEM140, STX11, MLKL, TRAFD1, SAT1, RHBDF2, SHISA5, IFITM3, IL27, LYRM1, RSPH9, MX2, TAP1, PSMB8, PLEK, TYMP, SEPTIN4, CSRNP1, TNFAIP6, DRC8, UBE2L6, PML, SECTM1, PANK2, LMO2, GTPBP2, CD300E, TOR1A, APOL2, POLB, DUSP3, TNFSF10, ZBP1, SERPING1, CD59, GADD45B, NMI, MTMR11, IRF7, CASP1, IL1RN, TCN2, IL15RA, FCGR1A, DNAJA1, CIMAP1B, AIM2, DYNLT1, GBP2, MOB3C, LYSMD2, APOL1, GORASP1, CIRSR, IFITM1, SNX20, ATG3
Column: 41590_2019_347_MOESM3_ESM.xlsx-ENSG_IDs-neut4_b

Genes (88): XAF1, ZNFX1, MICB, NT5C3A, TRIM38, FANCA, NLRC5, PDCD1LG2, SAMHD1, SAMD9, TAP2, FZD5, CGAS, SP100, ZNF200, TNFSF13B, ANXA5, TOR1B, LILRB1, IRF2, DCUN1D3, ARSB, ANKFY1, GRAMD1B, GBP6, DAPP1, RIGI, CHMP5, PIK3AP1, IL15, TRIM5, IFIT5, LHFPL2, CEACAM1, GBP1, ZCCHC2, P2RY14, NUB1, SRBD1, TIFA, PATL1, CCDC146, EPB41L3, IFIT2, SELL, IFIT3, FUT4, SPTLC2, CCR1, KIAA1958, APOL6, TRIM6, RIN2, STAT1, HELZ2, EIF2AK2, PARP14, TRANK1, MR1, STAT2, DTX3L, RNF213, PLSCR1, MYOF, TDRD7, GCH1, GBP5, DISC1, PSTPIP2, SP110, PARP9, RIPK2, TASL, FAS, CD274, IFI16, SORT1, SAMD9L, KPNB1, IGF2BP3, TRIM69, MIA3, ADAR, IFIH1, DDX60L, TRIM22, ANKRD22, MAFB
Column: 41590_2019_347_MOESM3_ESM.xlsx-ENSG_IDs-neut5_b; 41590_2019_347_MOESM3_ESM.xlsx-Gene_symbols-neut5_b

Paper: PMC6472965 (part 4 of 12)
